Paper: PMC11780320 (part 6 of 15)
Source: Rummagene, which extracts columns of genes from supplementary tables. Genes are given as human symbols even where the study used another organism, and not in the table's order.

Column: ALZ-21-e14375-s002.xlsx-modules_BA24-M7_RNA_splicing
Genes (2247): A2M AACS AAMDC AARS1 AASS ABCA3 ABCA5 ABCB7 ABCC4 ABCC5 ABCC8 ABCG2 ABHD14B ABHD17C ABHD3 ABR ABRAXAS2 ACAA2 ACACB ACAD8 ACADL ACADM ACADSB ACAT1 ACAT2 ACBD7 ACIN1 ACLY ACO2 ACOT9 ACSF3 ACTN1 ACTR10 ACTR1A ACTR3B ACVR2A ACYP1 ADA ADAM17 ADCK5 ADD2 ADGRB3 ADGRL2 ADH1B ADH5 ADIRF ADPGK ADPRS ADRM1 ADSL AFF4 AFG1L AFM AFMID AGFG2 AGK AGO1 AGO2 AGPAT4 AGT AHCY AHCYL2 AHNAK AHNAK2 AHSG AHSP AIF1 AIF1L AIMP1 AJAP1 AK1 AK2 AKAP10 AKAP12 AKAP14 AKAP19 AKAP6 AKR1A1 AKR1B1 AKR1C1 AKT1 AKT3 AKTIP ALB ALCAM ALDH1A1 ALDH1A3 ALDH1L1 ALDH5A1 ALDH6A1 ALDH7A1 ALDH9A1 ALDOA ALDOB ALDOC ALG1 ALG11 ALG13 ALG9 ALKBH5 ALOX5 AMD1 AMER2 AMIGO1 AMPD3 ANAPC10 ANAPC5 ANGEL2 ANK1 ANKFY1 ANKLE2 ANKRD13A ANKRD28 ANKRD34A ANLN ANO6 ANOS1 ANP32A ANXA1 ANXA2 ANXA3 ANXA4 AP3B2 APBA2 APEH API5 APIP APLNR APLP1 APMAP APOA2 APOD APOH APOL2 APOO AQP1 AQP4 AQR ARFGAP1 ARFGAP3 ARFGEF3 ARHGAP1 ARHGAP17 ARHGAP18 ARHGAP32 ARHGAP35 ARHGAP44 ARHGAP6 ARHGDIA ARHGDIB ARHGEF12 ARHGEF16 ARHGEF25 ARID1A ARID2 ARID4A ARID4B ARL15 ARL3 ARL6IP4 ARL8A ARMC1 ARMC9 ARPC1B ARPC2 ARPC3 ARPC5 ARPIN ARPP19 ARRB2 ASAP1 ASCC1 ASH2L ASIC1 ASIC2 ASL ASNS ASPA ASRGL1 ASS1 ASTN1 ATAD1 ATAD3A ATF2 ATF7IP ATG2B ATG4C ATOX1 ATP11B ATP13A1 ATP13A2 ATP5MG ATP6V0C ATP6V0D1 ATP6V1C1 ATP6V1E1 ATP6V1G2 ATP9A ATRN ATXN2 AVEN AZGP1 B2M B3GALNT1 BAALC BABAM1 BAG1 BAG3 BAIAP2 BBX BCAS1 BCHE BCKDK BCL10 BCL2L2 BCR BDH1 BEGAIN BHMT BICD2 BIN2 BIRC6 BKGD BLM BLOC1S2 BLOC1S5 BLVRA BMI1 BOD1L1 BPNT2 BRAT1 BRD2 BRD3 BRD4 BRD7 BROX BRSK1 BSN BST2 BTBD10 BTBD8 BTD BTF3L4 BTK BTN2A1 BZW1 BZW2 C11orf98 C15orf40 C19orf53 C1QL1 C1RL C1S C1orf174 C1orf198 C1orf52 C2 C2CD2L C2CD5 C2orf76 C3 C4A C4B C4BPB C5 C6 C8B C9 C9orf72 C9orf78 CA1 CA2 CA3 CA5B CAB39L CACNA1A CACNA1C CACNA1E CACNA2D2 CACTIN CACUL1 CACYBP CADPS CALB1 CALCOCO2 CALCRL CALD1 CALM1 CAMKK2 CAND1 CAPG CAPN2 CAPNS1 CAPZB CARHSP1 CARS1 CASP1 CASP4 CAT CBFB CBR1 CBR4 CBX1 CBX3 CBX4 CBX5 CC2D1B CCAR1 CCAR2 CCDC117 CCDC12 CCDC124 CCDC134 CCDC25 CCDC86 CCDC9 CCDC91 CCDC92 CCNT1 CCT2 CCT5 CCT6A CCT6B CCT8 CD14 CD2AP CD34 CD38 CD44 CD53 CD82 CD9 CD93 CD99 CDA CDADC1 CDC26 CDC37 CDC37L1 CDC42 CDC42EP4 CDC5L CDH10 CDH11 CDH13 CDH19 CDH20 CDH7 CDH8 CDK13 CDK14 CDK16 CDK17 CDK19 CDK2 CDKN1B CDKN2AIP CDKN2D CDR2L CDV3 CEBPG CELF4 CELF5 CENPV CEP112 CEP126 CEP131 CEP170 CETN3 CFB CFDP1 CFH CFHR1 CFHR2 CFI CFL1 CFL2 CGGBP1 CHCHD3 CHD4 CHDH CHI3L1 CHM CHMP1A CHMP1B CHMP2A CHMP2B CHMP3 CHMP4A CHMP6 CHORDC1 CHPF2 CHRD CHTOP CHUK CIAO1 CKAP5 CLASP2 CLCN6 CLEC16A CLEC2L CLEC3B CLIC1 CLIC4 CLINT1 CLIP2 CLIP4 CLMN CLN5 CLSTN1 CLSTN3 CLTC CMAS CMBL CMC4 CMPK1 CMTM3 CNDP2 CNKSR3 CNNM1 CNNM2 CNOT3 COG4 COG6 COL9A2 COMMD10 COMMD3 COMMD7 COPB1 COPG2 COPRS COPS2 COPS3 COPS5 CORO1C CORO2A COTL1 COX15 COX17 COX8A COXFA4L2 CPB2 CPD CPNE2 CPNE3 CPOX CPQ CPS1 CPT1A CRELD1 CRIP1 CRIP2 CROT CRP CRPPA CRYAB CRYBG1 CRYBG3 CRYGS CRYL1 CSDE1 CSMD1 CSMD2 CSNK2A2 CSPG5 CSRP1 CSRP2 CSRP3 CSTA CSTB CSTF3 CTH CTNNA1 CTNNA3 CTSD CTSH CTSL CTSS CTSZ CTTN CUL1 CUL2 CUL3 CUL9 CWC27 CXCL16 CYB5D2 CYB5R1 CYB5R2 CYB5R4 CYFIP1 CYGB CYLD CYP20A1 CYP46A1 CYP51A1 CYRIB CYTH4 CZIB DAB2 DAGLA DAP DBI DBNL DCAF1 DCD DCPS DCTD DCTN3 DCTN5 DCUN1D3 DDAH1 DDB1 DDHD1 DDX1 DDX18 DDX21 DDX23 DDX24 DDX39B DDX41 DDX56 DDX59 DDX6 DDX60 DECR2 DEF6 DEK DENR DEPTOR DET1 DGKB DGKH DGUOK DHRS1 DHRS11 DHRS4 DHX38 DICER1 DIDO1 DIS3 DLAT DLG1 DLG2 DLG4 DLGAP2 DLGAP3 DLST DNAAF5 DNAJC17 DNAJC2 DNAJC25 DNAJC7 DNAJC8 DNAL1 DNER DNMT3A DOCK10 DOCK5 DOCK7 DOCK8 DOCK9 DOP1B DPH5 DPM1 DPP10 DPY19L1 DPYD DPYS DPYSL2 DPYSL3 DRAP1 DRG1 DSC1 DST DSTN DTD1 DTNBP1 DTX3L DUSP3 DYNC1H1 DYNC1I1 DYNC1LI2 DYNLL1 DYNLL2 DYNLRB1 DYNLRB2 DYNLT1 ECHS1 ECI2 EDF1 EEA1 EEF1G EEF2 EFEMP1 EFHD1 EGLN1 EHMT1 EIF1AD EIF1B EIF2AK2 EIF2S2 EIF3A EIF3G EIF3J EIF3L EIF4B EIF4E EIF4EBP1 EIF4G1 EIF5B ELAC1 ELAVL3 ELAVL4 ELFN2 ELMO1 ELOB ELP1 ELP3 ELP4 EMC1 EMC3 EMC8 EMD EMG1 EML1 EML4 ENC1 ENDOG ENO1 ENO2 ENO3 ENOPH1 ENPP2 ENPP6 ENSA ENTPD3 ENTPD5 EOGT EPB41L2 EPB41L3 EPS15 ERBB3 ERGIC1 ERLEC1 ERMN ERO1B ERP29 ESD ETFA ETFB ETFDH ETNPPL EVI2A EVI2B EVI5L EVL EWSR1 EXOC2 EXOC6 EXOC7 EXOG EXOSC10 EXOSC6 EXOSC9 EZR F10 F13B F5 F9 FABP3 FABP4 FABP5 FABP6 FABP7 FABP9 FAIM FAM107A FAM107B FAM114A1 FAM120A FAM133B FAM151B FAM162A FAM169A FAM234B FAM76A FAM81A FAS FASTKD1 FAT1 FBP1 FBP2 FBXO31 FBXO41 FCER1G FCGR2B FCHO2 FDXR FER FERMT2 FGA FGB FGF12 FGFRL1 FGL2 FHL1 FHL3 FIBP FIG4 FIS1 FKBP1A FKBP3 FKBP4 FKBP5 FKBP8 FLG FLNA FLNC FMNL2 FMOD FNTA FOLR2 FOXRED1 FPGT FRG1 FRMD4A FRS3 FRY FRZB FTH1 FTL FTO FUCA2 FUNDC2 FUS FUT8 FXR2 FYTTD1 GAB1 GAB2 GABARAP GABARAPL2 GABBR1 GABBR2 GABPB1 GABRA1 GABRA2 GABRA5 GABRB2 GAD2 GADD45GIP1 GAK GALC GALNT6 GALNT7 GANC GARS1 GART GAS7 GATAD2A GATAD2B GATM GBF1 GBP1 GBP2 GBP4 GC GCFC2 GCLC GCN1 GCSH GDA GDAP1 GDAP2 GDI1 GDI2 GET3 GFAP GFER GFM1 GFUS GGCT GGH GGT7 GID4 GLMN GLOD4 GLRB GLRX3 GLRX5 GLTP GLUD1 GLUD2 GM2A GMDS GMFB GMFG GMPR GMPR2 GMPS GNAL GNAS GNB5 GNG12 GNG4 GNPDA2 GNPNAT1 GOLGA1 GOLPH3L GORAB GPALPP1 GPATCH8 GPBP1 GPC1 GPCPD1 GPD1 GPD1L GPD2 GPX4 GRAMD1B GRB2 GRIA3 GRIK3 GRIN2B GRIP1 GRIP2 GRIPAP1 GRM1 GRM2 GRM3 GSN GSR GSTCD GSTO1 GTF2F1 GTF2I GTPBP4 GUCY1B1 GYG2 H2AX H3-3A H6PD HABP2 HADH HAGH HAGHL HAX1 HBA1 HBS1L HCFC1 HCK HCLS1 HCN2 HCN4 HDAC1 HDAC2 HDAC8 HDDC2 HDGF HDGFL3 HDLBP HEBP1 HECTD4 HECW1 HECW2 HGH1 HGS HIBCH HID1 HIP1 HIRIP3 HK2 HMBS HMGB1 HMGB2 HMGCL HMGN1 HMGN2 HMGN3 HMGN4 HMGN5 HMOX1 HMOX2 HNMT HNRNPA0 HNRNPAB HNRNPDL HNRNPL HNRNPM HNRNPR HOOK3 HOPX HP HP1BP3 HPF1 HPR HSD17B4 HSDL2 HSF1 HSP90AA1 HSP90AB1 HSP90B1 HSPA1A HSPA2 HSPA4 HSPA4L HSPA8 HSPB6 HSPB8 HSPD1 HSPE1 HSPH1 HTATIP2 HTR1A HTRA1 HTT IAH1 IARS1 ICAM2 IDE IDH1 IDH3A IDI1 IER3IP1 IFFO1 IFRD1 IGF2 IGFBP7 IGLON5 IGSF9B IK IL1RAP IL4I1 IL6ST ILF3 IMPA1 INO80B INPP5F INPP5K INPPL1 INTS14 IPO9 IQGAP1 IQSEC1 IQSEC2 IRAG1 IREB2 IRF2 IRF2BP2 IRF2BPL IRF3 ISCA1 ISG20 ISG20L2 ITGA2 ITGAL ITGAX ITGB1 ITGB1BP1 ITIH1 ITIH3 ITIH5 ITM2C ITPKB ITPRID2 IVNS1ABP IWS1 JCHAIN JMJD1C JMJD7 JPH3 JPT1 JPT2 JUNB JUND JUP KANK4 KATNAL1 KAZN KCNAB1 KCNJ6 KCTD16 KCTD3 KCTD6 KDM1A KDM1B KDM3B KEAP1 KHDC4 KHDRBS1 KIAA0513 KIAA1143 KIAA1549 KIAA1549L KIF13A KIF13B KIF1A KIF20B KIF21A KIF5A KIF5B KIF5C KLC1 KLC2 KLKB1 KNDC1 KNG1 KNOP1 KRAS KRT2 KSR2 KTN1 KYNU L1CAM LAMA1 LAMTOR2 LARP1 LARP7 LARS2 LASP1 LCLAT1 LCN2 LDB3 LDHA LDHB LEMD3 LETMD1 LGALS3BP LGI1 LGI2 LHPP LIAS LILRB3 LIMA1 LIN54 LLGL2 LLPH LMAN1 LMNB1 LMTK3 LNPEP LONP1 LORICRIN LPCAT2 LPGAT1 LRFN5 LRIF1 LRP2 LRP8 LRRC14 LRRC45 LRRC7 LRRC8A LRRFIP1 LRRFIP2 LRRTM1 LSM1 LSM14A LSM2 LSM4 LSM7 LSP1 LTA4H LTBP1 LUM LUZP1 LXN LY75 LYPLA1 LYPLA2 LYRM1 LYSMD2 LYVE1 LZTFL1 MACROD2 MAGI1 MAGOH MAIP1 MAN1A2 MANF MAOB MAP1A MAP1B MAP2K5 MAP3K3 MAP4 MAP4K3 MAP4K4 MAP7 MAP7D3 MAPDA MAPK11 MAPK8IP2 MAPKAPK2 MAPRE1 MAPRE3 MAPT MARCKS MARK3 MARS1 MAST1 MAT2A MATN2 MATR3 MAX MBD2 MBOAT7 MBP MCAM MCFD2 MCRIP1 MCU MDC1 MDH1 MDN1 ME3 MECP2 MED1 MED15 MED17 MED6 METAP2 METTL14 METTL21A METTL3 MGLL MGST3 MICALL1 MICU3 MIEN1 MIER1 MIF4GD MINDY3 MINK1 MIX23 MMAA MNDA MOAP1 MOBP MOCS2 MORC3 MORF4L1 MORF4L2 MPDZ MRC1 MRC2 MRPL11 MRPL16 MRPL28 MRPL4 MRPS17 MRPS18A MRPS25 MRPS26 MRPS27 MRPS33 MSH2 MSH3 MSL1 MSN MSRB2 MT-CO1 MT-ND1 MT-ND2 MT1X MT3 MTAP MTCH1 MTDH MTFMT MTIF2 MTM1 MTMR1 MTMR12 MTMR9 MTNAP1 MTOR MTPN MTR MTRFR MTSS1 MTTP MTUS1 MVB12B MYBBP1A MYDGF MYH7B MYLK MYO1C MYO1E MYO5C MYO9B MYRF N4BP1 NAA10 NAA15 NAA25 NAA50 NACA NACAD NAE1 NAGA NANP NAP1L1 NAP1L2 NAPG NARS2 NASP NBDY NBEA NBL1 NCEH1 NCKAP1L NCOA4 NCOA6 NCOA7 NCOR2 NDE1 NDN NDUFA12 NDUFA13 NDUFAF1 NDUFAF7 NDUFB10 NDUFS1 NDUFV1 NEBL NEDD1 NEDD8 NEFH NEFL NEFM NEGR1 NEK9 NES NEURL4 NF2 NFATC1 NFIA NFIB NFIC NFX1 NFYB NGFR NHERF1 NHSL1 NHSL2 NID2 NIFK NIPBL NIT2 NKIRAS1 NLN NMI NMNAT1 NMT1 NMT2 NNMT NOA1 NOL7 NOL8 NOLC1 NOP10 NOPCHAP1 NOS1 NOSIP NOTCH2 NPC2 NPEPL1 NPL NPM1 NPTN NPTX2 NQO1 NQO2 NRDC NSF NSFL1C NSMCE3 NSRP1 NT5DC1 NT5DC2 NT5DC3 NTM NTN4 NTNG2 NTS NUAK1 NUCB1 NUCKS1 NUCLEOLIN NUDC NUDCD1 NUDCD2 NUDT15 NUDT16L1 NUDT5 NUMA1 NUP153 NUP160 NUP214 NUP42 NUP58 NUP62 NUP85 NUTF2 NYAP1 OARD1 OAS2 OCLN OFD1 OGA OGDH OGDHL OGFOD1 OGFRL1 OGT OLA1 OLFM1 OLFM3 OLFM4 OLIG1 OPA1 OPA3 ORM1 OSBP2 OSBPL11 OSBPL1A OSBPL2 OSBPL6 OSBPL9 OSTM1 OTUD6B OTUD7B P2RX7 P2RY12 P4HB PA2G4 PABPC1 PABPC4 PACSIN3 PADI2 PAFAH1B1 PAG1 PAICS PAIP1 PAIP2 PAIP2B PAK1 PAK1IP1 PAK2 PALLD PAMR1 PANK1 PANK4 PANX1 PAPSS1 PAQR8 PARD3B PARG PARK7 PARP1 PARP4 PARS2 PARVG PBRM1 PCBD2 PCNA PCNP PCSK6 PCTP PDAP1 PDCD5 PDCD6IP PDCL3 PDE1A PDE1C PDGFRA PDHA1 PDIA2 PDIA4 PDIA5 PDP1 PDPN PDRG1 PDS5A PDS5B PEA15 PEBP1 PEX1 PFDN1 PFDN2 PFDN5 PFDN6 PFN1 PFN2 PGAM2 PGAP1 PGAP4 PGD PGK1 PGK2 PGM1 PGM2 PGM3 PGS1 PHACTR1 PHACTR2 PHACTR3 PHACTR4 PHAX PHB2 PHF10 PHF3 PHGDH PHLDA1 PHLDB1 PHPT1 PHYH PHYHIP PI4KA PICALM PIGO PIK3CB PINX1 PIP4K2A PIP4K2B PIP4K2C PIP4P2 PIP5K1C PIR PISD PITHD1 PITPNB PITPNM1 PJA2 PKIG PKN2 PLA2G6 PLAT PLBD1 PLCB1 PLCB2 PLCL1 PLD1 PLD2 PLEK PLEKHA5 PLEKHG3 PLEKHG5 PLEKHM1 PLG PLIN4 PLRG1 PLS1 PLS3 PLSCR1 PLXNA1 PLXNA4 PLXNC1 PML PMM1 PMP2 PNISR PNN PNPLA4 PNPLA6 PNPO POLB POLDIP3 POLE3 POLE4 POLR1C POLR2D POLR2M POLR3D POLR3F POM121C POMGNT2 POMK POMP PON1 PON2 POR PPA1 PPA2 PPBP PPCDC PPFIA3 PPFIBP2 PPIB PPIC PPID PPIF PPIP5K1 PPM1G PPM1K PPME1 PPP1R10 PPP1R11 PPP1R12B PPP1R1A PPP1R1C PPP1R2 PPP2CA PPP2CB PPP2R2B PPP2R5B PPP3CA PPP4R2 PPP4R3A PPP5C PPP6R2 PPWD1 PRAM1 PRDX1 PREP PREPL PRKAA2 PRKACA PRKACB PRKAG2 PRKAR1A PRKAR2A PRKCD PRKCG PRKG1 PRKRIP1 PRMT1 PRMT7 PROCR PROS1 PRPF19 PRPF4 PRPF40A PRPF6 PRRC2A PRRC2C PSD PSIP1 PSMA2 PSMA3 PSMA4 PSMA6 PSMA7 PSMB7 PSMC5 PSMD10 PSMD2 PSME1 PSME2 PSME3 PSME3IP1 PSME4 PSMG1 PTCD3 PTGDS PTGR1 PTH1R PTK2B PTMA PTMS PTPN18 PTPN6 PTPN9 PTPRC PTPRD PTPRJ PTPRK PTPRN PTPRN2 PTPRR PTPRT PTPRZ1 PTS PTTG1IP PUDP PURA PVALB PXK PXN PYGL PYM1 PYROXD1 PZP QDPR QKI QPCTL QPRT QRSL1 R3HCC1 R3HDM1 RAB21 RAB27B RAB35 RAB37 RAB3B RAB3D RAB3GAP1 RAB3GAP2 RAB5B RAB6B RAB7A RAB8A RAB8B RAB9B RABEP1 RABL6 RACK1 RAD21 RAD23A RAI14 RALGAPB RALYL RAN RANBP6 RAP2A RAPGEF5 RAPH1 RASGEF1A RASGRF2 RBBP5 RBBP9 RBCK1 RBIS RBM14 RBM17 RBM25 RBM26 RBM27 RBM8A RBP7 RBPJ RC3H2 RCC1 RCC2 RCOR3 RCSD1 RDH13 RDX RECQL REEP3 RELCH REPS2 RETREG3 RFESD RFK RGCC RGMA RGS17 RGS3 RHBDF2 RHOA RHOJ RHOU RIDA RIF1 RILPL1 RIMBP2 RIMOC1 RIMS4 RIN3 RINT1 RIOK1 RIOX2 RMDN1 RMDN3 RMND1 RMND5A RNASE4 RNASEH2B RNF112 RNF114 RNF13 RNF14 RNF169 RNF181 RNF2 RNF20 RO60 ROCK1 RP2 RPA1 RPF2 RPH3A RPL11 RPL24 RPL29 RPL31 RPL7A RPL9 RPLP0 RPP14 RPP40 RPS11 RPS12 RPS16 RPS17 RPS2 RPS21 RPS27A RPS6KA1 RPS6KA4 RPS6KC1 RPS7 RPS9 RPTOR RPUSD2 RPUSD3 RPUSD4 RRBP1 RRM1 RSBN1L RSF1 RSRC1 RSRC2 RTCA RTCB RTKN RTN1 RTN4 RUNDC3A RUVBL2 S100A1 S100A10 S100A11 S100A13 S100A16 S100A2 S100A4 S100A7 S100A9 S100B SAAL1 SACM1L SAFB SALL2 SAMD9L SAP18 SAP30BP SARNP SARS1 SART1 SASH1 SAXO6 SBDS SBF2 SCAF11 SCAF4 SCAMP3 SCAMP5 SCHIP1 SCIN SCO1 SCPEP1 SCRN3 SDE2 SDHA SEC13 SEC14L1 SEL1L SELENBP1 SELENOS SELL SEMA4B SEMA6A SEMA6D SEMA7A SEPSECS SEPTIN10 SEPTIN11 SEPTIN2 SEPTIN9 SERBP1 SERF2 SERGEF SERINC1 SERINC5 SERPINA1 SERPINA10 SERPINA3 SERPINA5 SERPINA7 SERPINB1 SERPINB8 SERPINB9 SERPINC1 SERPIND1 SERPINF1 SERPINF2 SERPINI1 SET SETD7 SETMAR SF3A1 SF3A2 SF3A3 SF3B2 SF3B4 SFRP1 SGCB SGF29 SGK2 SGTA SGTB SH2D4A SH3BGRL SH3KBP1 SH3PXD2B SHANK1 SHB SHC2 SHISA7 SHROOM2 SHROOM4 SHTN1 SIGLEC10 SIGLEC8 SIPA1L1 SKAP2 SKI SKIC3 SKP1 SLAIN1 SLC12A5 SLC13A3 SLC17A7 SLC25A13 SLC25A15 SLC25A16 SLC25A27 SLC25A3 SLC25A36 SLC25A4 SLC25A6 SLC27A1 SLC27A2 SLC27A4 SLC2A13 SLC2A3 SLC32A1 SLC35A4 SLC35E1 SLC3A2 SLC4A10 SLC60A1 SLC6A1 SLC6A17 SLC8A2 SLCO2B1 SLIT1 SLITRK3 SLTM SMARCC1 SMARCC2 SMARCE1 SMC1A SMC2 SMC3 SMC6 SMCO2 SMIM12 SMNDC1 SMOC1 SMPD3 SMPX SNAP25 SNAPIN SNCG SNRNP27 SNRPB2 SNRPC SNRPD2 SNRPN SNW1 SNX1 SNX10 SNX14 SNX17 SNX30 SNX4 SNX5 SNX7 SNX9 SOD1 SOD2 SORBS1 SORCS2 SOX2 SOX8 SP110 SPAG7 SPARCL1 SPATA20 SPATA33 SPCS3 SPEN SPG7 SPOCK2 SPP1 SPRYD4 SPTAN1 SPTBN1 SRC SREK1 SRFBP1 SRGAP3 SRP14 SRP19 SRP54 SRP72 SRP9 SRPK2 SRPRA SRRM1 SRSF9 SS18 SSB SSH2 SSNA1 SSR3 ST13 STAM STAM2 STAMBP STEAP2 STEAP3 STIP1 STK10 STK3 STMN1 STMN2 STON1 STRAP STS STT3B STX17 STXBP5 STXBP6 SUCLG1 SUCLG2 SUGP1 SUGP2 SUGT1 SUMO2 SUMO3 SUOX SUPT5H SUSD5 SV2A SWAP70 SYBU SYF2 SYK SYN1 SYN2 SYNCRIP SYNJ2 SYNPO SYNPR SYP SYPL1 SYT1 SYTL4 SYVN1 TAC3 TACC1 TADA3 TAGLN2 TALDO1 TAMM41 TANC2 TAOK2 TAPT1 TARDBP TARS1 TARS2 TATDN1 TATDN2 TATDN3 TAX1BP3 TBC1D20 TBC1D7 TBCA TBCD TBCE TBCEL TBK1 TBL1XR1 TCAF1 TCEA1 TCEAL1 TCEAL2 TCEAL4 TCOF1 TCP1 TDRD7 TENM2 TENM3 TERF1 TESC TEX10 TF TFG TGFB1 TGFBRAP1 THAP12 THG1L THOC1 THOC2 THOC7 THRAP3 THUMPD1 THYN1 TIA1 TIAM1 TIGAR TIMM10B TIMM21 TIMM50 TIMP2 TINAGL1 TIPRL TJP2 TKT TLE4 TLE5 TLN1 TMA7 TMBIM6 TMCC3 TMED4 TMEM132B TMEM151B TMEM167A TMEM167B TMEM205 TMEM209 TMEM214 TMEM275 TMEM47 TMEM59L TMEM63C TMEM70 TMEM97 TMOD3 TMPO TMPPE TMSB10 TMSB4X TMTC3 TMUB1 TMX2 TNFAIP8 TNPO1 TNPO2 TNPO3 TNRC6B TNXB TOE1 TOM1L2 TOMM5 TOP1 TOP2B TP53I3 TPD52L2 TPI1 TPM2 TPPP TPPP3 TPR TPT1 TRAF1 TRIM2 TRIM27 TRIM28 TRIM32 TRIP10 TRIR TRMT10C TRMT5 TRMT6 TRNT1 TSFM TSLIG2 TSLIG3B TSNAX TSPAN8 TST TTC1 TTC13 TTC38 TTC4 TTC7B TTL TTR TUB TUBA4A TUBB8 TUFM TWF1 TWF2 TXLNA TXLNG TXN TXN2 TXNDC17 TXNL1 TXNL4B TXNRD3 TYW5 UAP1 UBE2F UBE2G1 UBE2K UBE2L3 UBE2M UBE2R2 UBFD1 UBQLN4 UBR2 UBR4 UBXN1 UBXN2A UBXN7 UCHL1 UCKL1 UGDH UGP2 ULK3 UNC5B UPF3A UPP1 UQCC1 UQCC3 UQCRC2 URI1 USP14 USP16 USP24 USP3 USP32 USP5 USP54 USP8 UTP23 UTRN VAC14 VAMP1 VAPA VASH1 VBP1 VCAM1 VCP VDAC2 VEZF1 VGF VIRMA VMA12 VPS11 VPS13D VPS16 VPS18 VPS37B VPS53 VSIG4 VSNL1 VWA8 WARS1 WAS WASF3 WASHC2A WASHC2C WBP11 WBP2 WBP4 WDFY1 WDFY3 WDR1 WDR20 WDR41 WDR44 WDR45B WDR48 WDR5 WDR55 WDR70 WDR75 WDR83 WDR89 WDSUB1 WIF1 WIPF3 WIPI1 WNK1 WNK2 XK XPC XPNPEP1 XPO6 XRCC4 XRN2 XYLT1 YARS1 YARS2 YIF1B YKT6 YRDC YTHDF2 YTHDF3 YWHAB YWHAE YWHAQ YWHAZ ZBTB40 ZC2HC1A ZC3H12C ZC3H13 ZC3H14 ZC3H15 ZC3H18 ZC3H6 ZC4H2 ZCCHC2 ZCCHC8 ZDHHC3 ZEB1 ZFAND3 ZFAND5 ZFP64 ZFR ZFYVE16 ZFYVE26 ZFYVE9 ZHX2 ZHX3 ZMAT2 ZMAT3 ZNF207 ZNF24 ZNF346 ZNF652 ZNF691 ZNF830 ZRANB2 ZYX

Column: ALZ-21-e14375-s002.xlsx-modules_BA24-M8_Unknown
Genes (193): ACACA ACAP3 ADCY3 AFAP1L2 AIP ALAS1 ALG2 ANKRD29 ANKRD63 AP3D1 AP5Z1 APH1A ARF4 ARHGEF40 ARHGEF7 ASB6 ATP5MF B3GAT3 BBS1 BRSK2 CAD CAPN5 CCDC85B CCDC85C CDK4 CDK5RAP3 CDO1 CDS1 CES1 CLIC6 CLTA CLU CNNM3 CNOT1 CNOT12 CNTNAP1 CRACD CSNK1G3 CTDNEP1 DCP1A DDA1 DDHD2 DDX3X DDX5 DHX9 DMGDH DNM2 DOCK4 DPF3 DUSP12 DVL2 DYRK1A ECSIT EDIL3 FBXL20 FBXL8 GABRB1 GALK1 GALNT18 GAPVD1 GIMAP1 GNA12 GNL1 GOSR2 GPAA1 GPRASP1 HECTD1 HMGB3 HOMER3 IFIT1 INTS4 ITGB5 JAK1 KANK3 KCNC1 KCNIP2 KCNK4 KDELR1 KDM4B KPNA2 LAMTOR4 LIAT1 LIN7B LIX1L LRRC57 LYRM4 MADD MCM3AP MED20 METTL2B MGAT1 MOGS MRAS MRPL17 MRPL22 MRPL35 MRPS6 NAA38 NCKIPSD NOVA2 NRXN3 NUFIP2 NUP205 NUP50 OAS3 PCYOX1L PDE5A PDE6D PELP1 PEX5L PHKG2 PHLPP1 PIGQ PIGS PLEC PLEKHO2 POLR3H PPP1R16A PRMT5 PSMD13 PTEN PTPN2 PTPRG PTPRU PYDC1 RAMAC RANBP10 RAPGEF3 RBM24 RCAN1 REEP1 REL RFC2 RGS19 RHOBTB3 RIT2 RNF126 RNF146 RNF31 RPRD1A RPS25 S100A8 SCFD1 SCN2B SCN8A SEC24C SELENOM SH3GL1 SH3GLB1 SHISA4 SIRAL1 SLC12A2 SLC25A40 SLC35A3 SLC39A4 SLC4A3 SLC75A1 SMAD4 SNX15 SNX27 SPRY2 SRSF1 STARD3NL STK38L STON2 SUN2 SYNJ1 SYT9 TACC2 TBC1D15 TBR1 TENM4 TH TICAM2 TJAP1 TLNRD1 TMED9 TMEM120A TMEM94 TRIQK TTLL12 TUBB4A TXLNB TYRO3 UBE3C UPRT USP9X VCPKMT WDR26 WDTC1 WLS ZDHHC9 ZNF622

Column: ALZ-21-e14375-s002.xlsx-modules_BA24-M9_Metabolism
Genes (1016): AAAS AAMP AARS2 AARSD1 ABAT ABCB6 ABCB8 ABCF1 ABHD11 ABHD8 ABL1 ACBD5 ACE ACOT2 ACOT7 ACSBG1 ACSL1 ACSL3 ACSL5 ACTBL2 ACTL6B ACTN2 ACTN4 ADAM11 ADAM22 ADAMTS1 ADCK1 ADCY1 ADCYAP1R1 AFG2B AGAP2 AGMAT AGO4 AJM1 ALDH2 ALKBH7 ALS2 AMACR AMIGO2 AMN1 ANAPC7 ANKRD13D ANKRD36B AOC3 AOX1 AP1AR AP2A2 AP2M1 AP3S2 APOC1 APOE APPL2 ARAP1 ARGLU1 ARHGAP20 ARHGAP23 ARHGAP39 ARHGAP45 ARHGEF10L ARHGEF11 ARHGEF2 ARHGEF4 ARL2 ARL6IP1 ARMC8 ARRB1 ART3 ASB1 ASPHD1 ASPHD2 ATCAY ATE1 ATG101 ATG2A ATG9A ATP2B2 ATP2B3 ATP5F1A ATP5F1B ATP6V0A1 ATP6V1G1 AUH B4GALNT1 BAIAP3 BCAS3 BCS1L BICD1 BID BLOC1S4 BMPR2 BPHL BRAF BRAP BRI3BP BRINP2 BRK1 BRMS1L BTAF1 BUD13 C1orf122 C2CD4C C6orf136 C6orf89 C7orf25 CA10 CACNA1I CACNB3 CACNB4 CACNG2 CADM2 CALD1 CALHM5 CAMKK1 CAMLG CAMSAP2 CARD11 CARMIL3 CBARP CBLB CBLN2 CCDC102A CCDC136 CCDC177 CCDC28A CCDC51 CCDC6 CCM2 CD151 CD200 CD46 CD99L2 CDIPT CDK12 CDK18 CDK5RAP2 CELF6 CEP170B CFAP36 CHKA CHML CHMP4B CHP1 CHRM4 CIZ1 CKB CKMT1A CLASRP CLCN4 CLINT1 CLIP1 CLIP3 CLPB CMTM4 CNIH2 CNOT10 CNOT9 CNTN5 CNTNAP3B CNTNAP5 COA3 COBLL1 COG7 COL18A1 COL26A1 COL4A1 COL4A2 COLGALT2 COMMD6 COPA COPE COQ10A COQ10B COQ6 COQ7 COQ9 CORO2B COX5A COX6A1 COX6B1 CPEB4 CPLX1 CPNE8 CPSF1 CPT1C CRACDL CREBBP CRHBP CSNK1E CSNK1G2 CSNK2A1 CSNK2B CTSG CTTNBP2 CUX1 CYB5A CYB5R3 CYC1 CYP2U1 CYSTM1 DAD1 DAGLB DAP3 DCAF11 DCAF7 DCAKD DCHS1 DCLK1 DCP2 DDN DDX17 DECR1 DEFA1 DEGS1 DENND2B DENND4B DENND5B DGKQ DHCR7 DHRS13 DHRS7B DIPK1A DIPK2A DIRAS1 DLG5 DLGAP4 DMAC1 DMTN DNAJC12 DNLZ DNM1 DNPEP DOCK11 DOCK3 DPCD DPP6 DPP8 EARS2 ECHDC3 EDC4 EEF1D EEFSEC EEPD1 EFNA5 EHBP1L1 EHD2 EIF2B5 EIF3H EIF3M EIPR1 EMB EMC2 EMC7 EML5 EP300 EPB41 EPB41L2 EPB42 EPHB6 EPHX4 EPM2AIP1 EPN1 EPPK1 EPS15L1 ERICH3 ERMP1 ERP44 ESAM ESYT1 ESYT2 EXOC8 FAAH FADS2 FADS3 FAF2 FAM110B FAM117B FAM171A2 FAM177A1 FAM241B FAM8A1 FARSB FASTKD5 FBLL1 FBLN5 FBLN7 FBXL2 FBXO27 FBXO44 FBXW7 FEM1B FGD4 FGF2 FHIP1B FKBP14 FKBP15 FKBP1B FKBPL FLCN FMN2 FMR1 FOXK1 FOXRED2 FXR1 FXYD6 GABARAPL1 GABRB3 GABRG2 GALNT17 GANAB GAR1 GAS2L1 GBA1 GBA2 GCAT GDE1 GEMIN5 GET4 GFOD1 GFRA2 GGA3 GHDC GIGYF2 GIMAP4 GIT1 GIT2 GLCCI1 GLDC GLS GLT1D1 GNAI1 GNAO1 GNAZ GNB1 GNG10 GOLGA5 GPATCH11 GPHRA GPSM1 GPSM2 GRAMD4 GRID1 GRID2 GRK2 GRK6 GRWD1 GSK3B GSPT2 GSTK1 GTPBP1 GTPBP3 GUCY1A2 H2AZ1 H4C1 HACE1 HACL2 HAPLN4 HDAC11 HDAC6 HDHD5 HEPACAM HIF1AN HK1 HLA-A HMGCS1 HNRNPD HNRNPH3 HNRNPR HPD HS1BP3 HSDL1 HSPA12B HSPA5 HSPA9 HTRA2 HYCC1 HYCC2 ICAM5 IDH3G IFI27L2 IFNGR1 IGSF21 IGSF8 IKBKG IL1RAPL1 INA INTS5 IP6K1 IPO11 IRAG2 IRF9 IRS2 ITGA1 ITGA7 ITGB3 ITPK1 ITPKA ITPRIPL2 JAM3 JPH4 KANSL2 KARS1 KCNAB2 KCNC3 KCND2 KCNJ3 KCNK10 KCNT1 KCTD21 KHDRBS3 KIFC2 KLC1 KLHL22 KLHL26 KLHL42 KPNA6 KTN1 L2HGDH LAMA2 LAMA4 LAMA5 LAMB2 LAMC1 LAMP1 LAMP2 LAMTOR3 LARP4B LAS1L LBR LDLR LEO1 LGALSL LGI3 LGI4 LHFPL2 LINGO1 LINGO2 LMAN2 LMBRD1 LMNB2 LMO7 LMTK1 LMX1B LRFN2 LRP1 LRRC1 LRRC4B LRRC75A LRRC8C LSM12 LSM3 LYSMD1 MAFK MAL2 MAN1A1 MAN1C1 MAN2A2 MANEAL MAP2K4 MAP2K7 MAP4K2 MAP7D2 MAPKAPK3 MARCHF5 MARCKSL1 MAST4 MATK MBD1 MBLAC2 MCM6 MCMBP MED21 MED28 MEGF9 MERTK MEST METAP1 MFF MFN2 MGMT MGST2 MIB2 MIGA2 MIPEP MLF2 MLST8 MLYCD MMP2 MMP24OS MMS19 MNAT1 MOCS3 MON1B MOSPD1 MPC1 MPC2 MPDU1 MPO MPP1 MPP2 MPV17 MRFAP1 MRGPRF MRM1 MRM2 MROH1 MRPL14 MRPL18 MRPL23 MRPL3 MRPL51 MRPS12 MRPS14 MRPS15 MRPS18B MRPS31 MRPS34 MSTO1 MT-CO2 MT-CO3 MT-ND3 MT-ND4 MT-ND5 MTARC2 MTFP1 MTHFD2 MTMR14 MTMR3 MTPAP MTRES1 MTRF1 MTX1 MYL9 MYORG MZT1 NAA40 NAP1L5 NCAM2 NCBP2 NCBP2AS2 NCLN NDUFA11 NDUFA2 NDUFAF3 NDUFB4 NDUFB7 NDUFS2 NDUFS3 NDUFS7 NELFA NELFE NEMF NFS1 NGEF NHS NIPA1 NIPSNAP3B NLGN3 NLGN4X NLRX1 NME3 NMRAL1 NOS3 NPTX1 NRXN1 NRXN2 NSMF NT5C1A NT5C3A NTPCR NTRK2 NUDT19 NUDT4 NUP188 NUP210 NUP93 NXN NYAP2 OCRL OSBPL10 OSTC OXNAD1 PACS1 PAFAH1B3 PALD1 PAM PANX2 PARVA PC PCBD1 PCBP3 PCDH1 PCDH7 PCK2 PCMTD1 PCSK1N PCSK2 PDCD7 PDE1B PDE7B PDF PDGFRB PDK1 PDXP PECAM1 PECR PEX10 PEX11B PEX12 PEX2 PFKP PGAM5 PGRMC1 PGRMC2 PHAF1 PHB1 PHF24 PHRF1 PIGX PIK3R1 PIK3R2 PIN1 PIP4P1 PIPOX PKP4 PLCD1 PLCH2 PLD3 PLPPR3 PLSCR3 PLXNA2 PLXND1 PNCK PNKD PNMA8A POLR2K POLR2L POLR3B POP7 PORCN POU3F3 PPEF1 PPIA PPIL4 PPOX PPP1R1B PPP2R1B PPP4R4 PPTC7 PQBP1 PRICKLE2 PRKAG1 PRKCB PRKCSH PRKN PRKRA PRMT8 PRNP PRODH PRORP PRPF18 PRPF31 PRPF38B PRPS1 PRRT3 PSAP PSMC6 PSMD5 PSMD7 PSMD8 PTDSS2 PTP4A1 PTPN5 PTPRD PURB PUS7 PWP2 QARS1 RAB11A RAB11B RAB15 RAB18 RAB1B RAB30 RAB34 RAB3C RAB40C RAB9A RABGAP1 RABGAP1L RABIF RAC3 RALA RANBP3 RANBP9 RANGAP1 RANGRF RAP1GAP RAP2C RAPGEF4 RASGRP2 RASSF8 RBM12B RBM45 RBM6 RBP1 RCBTB2 RELCH RERE RERG RFC3 RGS14 RGS6 RHBDF1 RHOB RHOC RIC8A RIMS1 RIN1 RING1 RLBP1 RNF123 RNF141 RNMT ROBO1 ROCK2 ROGDI ROMO1 RPA3 RPL15 RPL27A RPL35 RPL3L RPL8 RPLP1 RPS13 RPS3 RPS4X RPS5 RRAGC RRS1 RTF1 RUFY3 RUSC1 RUVBL1 SAA2 SAMD4B SARDH SARM1 SARS2 SBNO1 SCAF1 SCAF8 SCAI SCCPDH SCFD2 SCG5 SCN3B SCOC SCP2 SDC4 SDR39U1 SEC22B SEC23A SEC31A SEC61A1 SEC61A2 SEC61B SELENOO SELENOT SEMA4G SENP7 SEPTIN5 SEPTIN7 SEPTIN8 SERPINE2 SERPINH1 SF3B5 SFT2D2 SFXN3 SGCE SGPP1 SGSM1 SH2D5 SH3BGRL2 SHANK3 SHARPIN SHOC2 SIGMAR1 SIRT3 SIRT5 SLC11A2 SLC15A4 SLC16A6 SLC19A1 SLC22A15 SLC22A17 SLC25A11 SLC25A12 SLC25A19 SLC25A20 SLC25A22 SLC25A23 SLC25A25 SLC30A3 SLC31A1 SLC35B2 SLC39A12 SLC41A3 SLC43A3 SLC44A2 SLC5A3 SLC6A12 SLC6A7 SLC6A8 SLCO1A2 SLIRP SMARCA4 SMG6 SMG7 SMIM8 SNAP23 SNAP29 SNCB SNF8 SNX3 SOAT1 SORL1 SORT1 SPA17 SPAG1 SPATS2 SPG21 SPHK2 SPIRE2 SPTA1 SPTBN1 SPTBN2 SPTBN4 SRBD1 SRI SRSF10 SRSF11 SRXN1 SSR4 ST8SIA3 STAMBPL1 STARD7 STBD1 STK32C STRADA STT3A STUB1 STUM STX16 STX3 STX6 STX7 STXBP1 STXBP2 SUB1 SUN1 SURF1 SURF2 SV2B SYN3 SYNGR1 SYNGR3 SYT12 SYT17 TAB1 TAOK3 TAP1 TASOR TBC1D10B TBC1D17 TBC1D25 TBCK TCEAL3 TCF25 TCP11L1 TDRD3 TECPR1 TERF2 TEX264 TFEB TGFBR1 THBS4 THEM6 THNSL2 THY1 TIAM2 TIMM13 TIMM29 TK2 TLE1 TLE3 TM9SF4 TMCC1 TMEM109 TMEM126B TMEM127 TMEM130 TMEM143 TMEM147 TMEM150C TMEM160 TMEM163 TMEM175 TMEM177 TMEM201 TMEM208 TMEM222 TMEM231 TMEM240 TMEM245 TMEM258 TMEM43 TMEM51 TMEM59 TMEM62 TMEM65 TMF1 TMPO TMT1A TNS3 TOMM22 TOR1AIP1 TOR2A TP53BP1 TPGS1 TPH2 TPM4 TPRG1L TRA2A TRA2B TRADD TRAP1 TRAPPC12 TRAPPC5 TRIAP1 TRIM3 TRIM47 TRIOBP TRIP6 TRPV2 TSC1 TSC2 TSC22D1 TSC22D2 TSC22D3 TSG101 TSLIG3C TSPAN7 TSPYL1 TTC27 TTYH1 TUBA4B TUBB TUBB1 TUBB2A TUBB2B TUBB4B TUBB6 TUBB8B TUBG1 TUBG2 TUBGCP3 TUBGCP4 TUSC2 TUSC3 TUT1 TXNRD2 UACA UBA5 UBAP2 UBE4A UBQLN1 UBQLN2 UBXN4 UNC119B UPF1 UPF2 UQCC4 UQCRC1 UQCRH USP30 UTP25 UTP6 VAPB VDAC2 VMA21 VPS26B VPS37C VPS4A VPS51 VPS52 VSTM2L VTI1A WDR11 WDR37 WDR7 WDR91 XKR4 YDJC YIPF4 YIPF5 YJEFN3 YWHAG YWHAH ZFTRAF1 ZNF365 ZNF385A ZNF629 ZNF687 ZNF771 ZNRF2

Column: ALZ-21-e14375-s002.xlsx-modules_BA24-M10_Unknown
Genes (164): ABCA2 ABCF3 ABI3 ACTR1B ACYP2 ADSS1 AKAP8L AKR1C3 AMER2 AMPD2 ANXA11 APOBR ASDURF AUP1 BCKDHB BOLA2 BRCC3 BUB3 C19orf12 CCDC50 CCS CEP41 CFAP298 CNDP1 CORO1B CPPED1 CRK CSTF1 CTSB CYTH1 CYTH2 DAG1 DBR1 DCP1B DDX46 DHPS DPY19L3 DPYSL5 DR1 EEF1B2 EFEMP1 EFL1 ELAC2 ELOA EML3 ENOSF1 EPB41L3 EPM2A EXOC5 F8A1 FCHO1 FGFR2 FN3K FSCN1 FYB1 GALM GCHFR GLDN GLIPR2 GLYR1 GON7 GPN3 GSTZ1 GTF2F2 HEBP2 HECA HEXA HSPA6 IGSF1 IMPDH1 INPP1 IST1 KHSRP KLC4 KLHL11 LARS1 LCK LRATD2 LSM8 MAN2B1 MAP3K5 MBD3 MEMO1 MESD MINDY1 MOXD1 MPST NANS NAP1L4 NDC1 NELL1 NFASC NFYC NGRN NOTCH1 NUDT1 NXT1 OBSL1 ORC3 ORM2 PAGR1 PDE12 PEG10 PFDN4 PLAAT3 PLCG1 PLEKHB1 PLXDC2 PPFIA2 PPM1F PPP1R14A PPP1R14B PRAF2 PSMC1 PTAFR PTPRD QSOX2 RABAC1 RABEPK RETSAT RHOG RNASE1 RPAP2 RPS24 S100A6 SAT2 SCRN1 SESN1 SFPQ SIRT2 SLC16A2 SMARCD1 SMPD4 SNRNP70 SSU72 STARD10 STAT2 STAT5B SZRD1 TARS3 TBC1D12 TMBIM1 TMED5 TMED8 TNC TPM1 TPM4 TRAPPC14 TRIP12 TTC9 UAP1L1 UBE2O UCHL3 UFD1 USP19 WDR19 WDR35 WWC3 ZBTB33 ZC3H7A ZNF148 ZNF706 ZPR1 ZW10

Column: ALZ-21-e14375-s002.xlsx-modules_BA24-M11_Metabolism
Genes (351): ABCD2 ABLIM1 ABRACL ACSL6 ACVR1B ACVR1C AFG3L2 AGA AGO3 AK5 ALYREF ANKRD24 ANKS1B AP3B1 AP3M2 AP4S1 APBB1 APEX1 ARFGEF1 ARFGEF2 ARHGEF9 ARL6IP5 ARMCX1 ARNT2 ASAP3 ATG5 ATL1 ATL2 ATP2A2 ATP2C1 ATP5F1C ATP5PO ATP8A2 ATPAF1 AVL9 BLTP2 BORCS7 C1QL3 C2CD5 C7 CA11 CACNA2D3 CAMK1D CAMK1G CAP2 CAPS CAST CCDC120 CD55 CD5L CDH18 CDK5 CDKL5 CDNF CERT1 CETN2 CIC CIRBP CLCN3 CLPTM1 CLTCL1 CMPK2 CNN2 CNTN6 COPG1 COPS7A COQ3 COX4I1 CP CPSF2 CPSF6 CPSF7 CREB1 CSAD CST3 CWC22 DAB1 DARS2 DDX28 DESI1 DFFA DGKE DGKG DGKI DMXL2 DNAJC11 DNAJC21 DNM3 DPP3 DTD2 DUSP14 EFNB2 EFR3B ELOF1 ENY2 EXD2 EXOC4 EXOSC7 FASTKD2 FAT3 FDFT1 FEN1 FGGY FHIP2A FHOD3 FLNB FLOT1 FRMPD4 GAD1 GDAP1L1 GDPD1 GFM2 GGPS1 GK GLS GLS2 GRAMD1A GRIK2 GRIN3A GRM8 GTF3C5 GTPBP10 HACD2 HADHA HDAC5 HLA-DQA2 HOMER2 HSBP1 HSPA12A HSPA13 HSPA14 HSPBAP1 HYKK IGLL1 IGSF3 ILDR2 ING1 INPP5D INSIG2 INTS13 ITPR1 KCNA4 KCTD8 KIAA0930 KLHL5 KSR1 LAP3 LIMK1 LIN7A LONRF2 LRPPRC LRRTM2 LRRTM4 LSG1 LZTS1 LZTS3 MAEA MAN2A1 MAP3K12 MAPK1 MAPK8 MAZ MB MCC MCTP1 MEGF10 MGRN1 MICOS10 MID1IP1 MORN4 MRPL19 MRPL24 MRPL43 MRPL44 MRPS21 MRPS22 MRPS5 MRPS7 MRS2 MTCL3 MTHFD1L MTO1 MTX2 MTX3 MYCBP MYO9A MYRIP NAGLU NBAS NCF1 NCK1 NCS1 NDUFA3 NDUFA6 NDUFA7 NDUFA9 NDUFB3 NDUFS5 NEO1 NETO1 NF1 NHEJ1 NOVA1 NRP1 NSMCE4A NT5E NUDT12 OCIAD2 OMD ORAI2 PCDH19 PCYOX1 PDE4A PDE8B PDK3 PDLIM3 PDPK1 PEX5 PGGT1B PICK1 PIP5KL1 PITPNM2 PITPNM3 PLEKHA1 PLEKHM3 PNMA6F PNMA8B POFUT2 POLG2 POMGNT1 PPFIA4 PPM1B PPM1L PPP1R18 PPP2R5D PRDM8 PRKAB1 PRTFDC1 PSMD9 PTCD1 PTER PTGES2 PTPRE PUF60 RAB31 RAB33B RAB40B RAB5IF RAP2B RAPGEF2 RGS12 RHOF RIC3 RIOK3 RNF40 RPA2 RPAP3 RPL14 RPN1 RPS15A RTN4IP1 RUSF1 RYR2 SACS SAMM50 SANBR SAR1A SCAP SDSL SEC11A SEC14L2 SEC24A SERPINB6 SERPING1 SESN3 SFXN5 SH3BGR SH3BP5L SHC3 SIPA1L2 SLC25A42 SLC25A44 SLC4A8 SLC9A9 SLIT2 SMG1 SMYD2 SMYD3 SNAP25 SNPH SNRK SNRPD1 SNRPG SNX13 SNX25 SNX6 SORD SPATA13 SPHKAP SPIRE1 STIM1 STXBP5L SUPV3L1 TARBP2 TBC1D24 THBS2 THNSL1 TMA16 TMEM132D TMEM135 TMEM164 TMEM38A TMX4 TNRC6B TOMM40L TPBG TRAPPC13 TRHDE TRIM36 TRIM46 TTC39C TTLL1 TUBA8 TUBGCP2 TUT4 TWSG1 U2AF2 UBAC1 UBE2E2 UBL5 UBR3 UGGT1 UGT8 ULK1 UNC13A UQCR10 UROS USP31 USP35 VAMP7 VAT1 VPS26A VPS33A VPS33B VPS4B VPS50 VPS8 WDR47 WWP2 ZC3H7B ZDHHC20
